Source: Rummagene, which extracts columns of genes from supplementary tables. Genes are given as human symbols even where the study used another organism, and not in the table's order.

Genes (13): CCL3, CXCL1, CCL8, CCL5, CD68, CCL7, CCL1, CALCA, UBC, IL6, CCL4, CCL13, CCL2
Column: JCMM-24-12813-s001.docx-0-Target
Caption: using SYBR Premix Ex Taq (Takara) with specific primers (listed in the supplemental Table **S1**)  App S1  Click here for additional data file

Paper: PMC7687011
